Paper: PMC7068514
Gene lists read by software from the paper's tables and supplementary files (Rummagene). Names were converted to human gene symbols, whatever the organism studied; row order is not kept.

Column: ijerph-17-01373.nxml--Symbol
Caption: (b)EGFRKITIRS1KDRBUB1BCDH1BUB1TEKTPM2NR4A2FOXC1GATA2YY1FOXL1SPTLC1E2F1CD36SRFPOU2F2EGR2hsa-mir-548c-3phsa-mir-335-5phsa-mir-26b-5phsa-mir-155-5phsa-mir-124-3phsa-mir-1-3phsa-mir-16-5phsa-mir-1-1hsa-mir-192-5phsa-mir-215-5p
Genes (20): CDH1, IRS1, GATA2, TPM2, BUB1B, NR4A2, TEK, YY1, BUB1, E2F1, POU2F2, KIT, CD36, FOXL1, SPTLC1, FOXC1, EGFR, KDR, EGR2, SRF
